Paper: PMC5961473
Gene lists read by software from the paper's tables and supplementary files (Rummagene). Names were converted to human gene symbols, whatever the organism studied; row order is not kept.

Column: ott-11-2815.nxml--Symbol
Caption: and hub miRNAs as well as the corresponding MM and GS are listed in **Table 2**  Hub genes and hub miRNAsSPARCCOL1A2COL1A1COL5A2COL5A1BGNTHBS2SULF1WISP1THY1TNS1LMOD1MYLKHSPB8PDZRN4TAGLNDACT3GNAO1TMEM200BHAND2hsa-miR-125b-5phsa-miR-145-5phsa-miR-100-5phsa-miR-145-3phsa-miR-199a-5phsa-let-7c-5phsa-miR-218-5phsa-miR-133a-3phsa-miR-125b-2-3phsa-miR-1-3p
Genes (20): BGN, CCN4, COL1A1, COL1A2, COL5A1, COL5A2, DACT3, GNAO1, HAND2, HSPB8, LMOD1, MYLK, PDZRN4, SPARC, SULF1, TAGLN, THBS2, THY1, TMEM200B, TNS1
